Source: Rummagene, which extracts columns of genes from supplementary tables. Genes are given as human symbols even where the study used another organism, and not in the table's order.

Genes (7): HNF4A NFKB1 PPARA PPARD PPARG STAT3 VDR
Column: Table_1.docx-0-Genes
Caption: genotype distribution of these markers in the discovery and replication cohorts is reported in **Supplementary Table S1**  Click here for additional data file

Genes (9): HNF4A NFKB1 NR1I2 NR1I3 PPARA PPARD PPARG STAT3 VDR
Column: fonc-09-01312.nxml--Genes
Caption: by Cox regression analysis for an association with OS. The results are summarized in **Table 2**  Hazard ratios (HR) and 95% confidence interval (CI) for death in the discovery (n = 247 mCRC patients) and replication (n = 90 mCRC patients) cohorts according to gene polymorphisms (SNP)HNF4ANFKB1NR1I2 (PXR)NR1I3 (CAR)PPARAPPARDPPARGSTAT3VDR

Paper: PMC6901926
